Paper: PMC10017757
Gene lists read by software from the paper's tables and supplementary files (Rummagene). Names were converted to human gene symbols, whatever the organism studied; row order is not kept.

Column: 41598_2023_31499_MOESM1_ESM.doc-7-NEK_kinase
Caption: addition, the comprehensive geometric parameters of optimized drugs is provided in Supplementary Files (Tables **S4**)  Supplementary Information
Genes (6): NEK1, NEK2, NEK5, NEK6, NEK7, NEK9
